Source: Rummagene, which extracts columns of genes from supplementary tables. Genes are given as human symbols even where the study used another organism, and not in the table's order.

Genes (11): HPRT1 S1PR1 S1PR2 S1PR3 S1PR4 S1PR5 SGPL1 SOST SPHK1 SPHK2 SPNS2
Column: main.nxml--Primer
Caption: et al., 2017, Gooi et al., 2014. Primers designed using Primer-BLAST are listed in **Table 1**  Primer sequences for PCR analysisSOSTSPHK1SPHK2SGPPL1SGPPL2SGPL1SPNS2S1PR1S1PR2S1PR3S1PR4S1PR5HPRT1

Paper: PMC5651498
